Gene lists read by software from the paper's tables and supplementary files (Rummagene). Names were converted to human gene symbols, whatever the organism studied; row order is not kept.

Genes (18): FAU HTR1E PSMD1 RPS13 RPS15 RPS16 RPS17 RPS18 RPS19 RPS20 RPS21 RPS23 RPS24 RPS25 RPS26 RPS27 RPS28 RPS29
Column: CL2-20-e1389-s001.docx-0-Set

Paper: PMC10909389
